Paper: PMC2901334
Gene lists read by software from the paper's tables and supplementary files (Rummagene). Names were converted to human gene symbols, whatever the organism studied; row order is not kept.

Column: pone.0011491.s001.xls-Suppl_Table_1-Unnamed_1
Caption: transcription of IκB (NFKBIA gene) could be observed in microarray experiments (Table 1 and **Table S1**)  (0.11 MB XLS)  Click here for additional data file
Genes (59): APOL3 ARL5B B2M BCL2A1 BIRC3 C21orf91 CCL1 CCL20 CCL3L3 CCL4 CCRL2 CD40 CD70 CDKN2B CXCL1 CXCL11 CXCL2 CXCL8 EBI3 EHD1 ELOVL7 ETV7 GALNT3 GBP4 GCH1 HIP1R IER3 IFI27 IFNB1 IFNL3 IL12B IL15RA IL18RAP IL23A IL6 IRF8 KANK1 NEURL3 NFKBIA NFKBIZ OSR2 PIWIL4 PLAT PMAIP1 PTGER4 PTGS2 RHEBL1 SDC4 SERPINB9 SGPP2 SLAMF1 SLC71A1 SOCS3 SOD2 SPINK1 SSTR2 TNF TNFSF15 TRAF1

Column: pone.0011491.s001.xls-Suppl_Table_1-Unnamed_6
Caption: transcription of IκB (NFKBIA gene) could be observed in microarray experiments (Table 1 and **Table S1**)  (0.11 MB XLS)  Click here for additional data file
Genes (60): ABTB2 ADORA2A AIM2 ARL5B BCL2A1 BCL2L14 C21orf91 CCL3L3 CD274 CFLAR CSF2 CXCL11 CXCL9 DENND4A ETV3 FXYD6 G0S2 GADD45A GCH1 HLA-DOB IFNL2 IL1A IL1B INHBA ISG15 KANK1 LAMP3 LRRC32 MAP3K8 MCOLN2 NBN P2RX7 PARP14 PELI1 PPM1K PTGER4 PTGS2 PTX3 RHCG RIN2 SDC4 SGPP2 SLAMF7 SLFN5 SOD2 TLL2 TNC TNF TNFAIP2 TNFAIP3 TNFAIP6 TNFAIP8 TNFSF9 TRAF1 TRAF3IP3 WTAP ZC3H12A ZC3HAV1 ZKSCAN1 ZNF503

Column: pone.0011491.s002.xls-Suppl_Table_2-Unnamed_1
Caption: across three different MoDC donors we identified 145 TLR3 (Table S1) and 151 TLR8 (**Table S2**)  (0.11 MB XLS)  Click here for additional data file
Genes (58): AMPD3 BCL2 BCL2A1 BIRC3 CAMK1G CCL1 CCL20 CCL4 CCL5 CDC42EP2 CKB COXFA4L3 CXCL1 CXCL2 CXCL3 CXCL8 CYRIA EBI3 EHD1 ELOVL7 EREG GBP1 GBP4 GCH1 GP1BA GPR132 IER3 IL15RA IL23A IL36G IL6 IL7R KANK1 LIF MARCKS MMP10 NAMPT NCF1 NFKBIZ PDE4B PFKFB3 PLAT PTGS2 RASGRP1 REL RGS1 RNF19B SERPINB9 SLAMF1 SOCS2 SOCS3 SOD2 TNF TNFRSF11B TNFSF15 TRAF1 TRIP10 WTAP

Column: pone.0011491.s002.xls-Suppl_Table_2-Unnamed_6
Caption: across three different MoDC donors we identified 145 TLR3 (Table S1) and 151 TLR8 (**Table S2**)  (0.11 MB XLS)  Click here for additional data file
Genes (59): ABTB2 ACSL1 ADORA2A BCL11A BCL2A1 CD274 CHST7 CLCF1 CXCL2 CXCL3 DUSP1 DUSP5 FJX1 GADD45A GBP1 GCH1 GJB2 GPR132 GRAMD1A HIVEP2 IFI44L IL10 IL12B IL19 IL1A INHBA KANK1 KCNJ2 LAMP3 MAP3K8 MCOLN2 MYO1G N4BP2L1 NAMPT NFKB1 P2RX7 PPP1R15B PTGIR PTGS2 PTX3 RAPGEF2 RNF144B SERPINB9 SGPP2 SLAMF7 SOD2 STAT4 THBS1 TNC TNF TNFAIP3 TNFAIP6 TNFAIP8 TNFRSF11B TNFSF9 TRAF1 TRAF3IP3 WTAP ZC3H12A
